Paper: PMC10354152
Gene lists read by software from the paper's tables and supplementary files (Rummagene). Names were converted to human gene symbols, whatever the organism studied; row order is not kept.

Column: 12640_2023_644_MOESM1_ESM.docx-4-Unnamed_0
Caption: or posttreatment paradigm, did not change LDH release under normoxic conditions (Supplementary Materials, Tables **S1**)  Supplementary file1 (DOCX 44 kb)
Genes (8): ESR1 GSK3B FASLG ESR2 FAS BCL2 BAX GPER1
